Paper: PMC5428258
Source: Rummagene, which extracts columns of genes from supplementary tables. Genes are given as human symbols even where the study used another organism, and not in the table's order.

Column: 41598_2017_313_MOESM3_ESM.xlsx-Sheet1-Unnamed_1
Caption: to RNA sequencing. We identified 1,435 up-regulated (Table S1) and 1,435 down-regulated genes (Table **S2**)  Supplementary Table S2
Genes (1244): TEAD2, IFI27L2, H2AC16, PLEKHG3, RHOD, CABIN1, IMPDH1, SCN1B, ASRGL1, MMP28, P4HA1, APH1B, SMPD2, TCIM, ATP1B1, ARF6, HERC2, CHLSN, TMEM243, WRAP73, TESK1, LGR4, PDGFA, BUD23, FUNDC2, ZNF579, MZT2A, LDHA, AFAP1L1, RPS6KA1, UBC, PC, INTS13, HSPH1, CCDC186, SNRNP25, DSG2, TALDO1, MRPL28, H3C10, LRRC1, MGST1, MOSMO, CD274, ZNF333, CLIC3, DHODH, HERC4, SLC12A5, HSBP1, DLD, RBIS, GPX8, PSMD2, RASIP1, HSPA1A, NHP2, MAP3K9, NPTX1, LRRTM2, DBP, FBXL16, BNIP3L, MDN1, ZMYM3, TTC28, TNS4, FUCA1, ITGB1, PTGES2, ADCY6, TMSB10, HPDL, XTBD1, DCTPP1, COL4A1, CISD1, TIMM50, NKTR, BTBD9, CENPB, H2BC21, HLA-A, CD63, JPH3, MGST2, FKBP4, CCNE1, PGK1, P3H4, BMAL2, TMEM131L, PTPRU, TUBGCP6, CBX2, RANGRF, PIGO, TMED9, ZDHHC8, MDH2, ARL4D, SKIC3, NFRKB, STXBP1, MORF4L1, RFTN1, RBMS2, ATP5F1C, ANP32A, COX6B1, SMIM10, NCLN, TMEM126A, GADD45GIP1, NOC2L, LMAN1, PLLP, RAB26, SLC66A2, OAS1, PSCA, BID, LAPTM4A, METTL26, SERTAD3, DNPH1, CAD, CDHR3, DHRS13, PSMB4, AP2S1, GPR22, PSMB3, B3GALT6, PCYT2, RGS10, H1-5, DHRS4, ESS2, POLR2I, SFMBT2, APEH, BAHD1, H2BC18, APRT, DUSP1, CRYZ, UPF3A, FRMD8, NOC4L, SLX9, POLRMT, IFT57, TMEM161A, DHRS1, CHST12, SH2B2, ISCA2, LIPA, BICC1, COBL, HCN2, MT-ND6, MRPS7, DPH2, AUTS2, RARRES2, DSTN, MT1X, CASKIN2, SCAMP1, CENATAC, MAP2K2, TOMM7, SCP2, CACYBP, TWSG1, MARVELD1, GTF2I, PAICS, CCND3, PFDN6, NUP160, ZDHHC9, ECHS1, HDAC2, FTL, ATP5MC2, ZFPL1, TTC38, RTTN, CCN5, URB1, CYB5A, PRTG, MCAT, AIP, MXRA7, SKIC2, UBXN6, MCAM, CAV2, PODXL, MIEN1, LENG1, TBCA, ADSL, SNRPD2, BOK, PKP2, SPRING1, TESC, ADCY9, SLC25A1, RPL21, DPCD, PWP2, IFT172, TLE1, NOL7, KLHL25, PARVA, VAMP8, PEX11B, P2RY2, ZP3, GPR153, H3C13, CD151, PNPT1, LY6E, ANXA3, MRPS12, PDK2, TONSL, CNN3, NAXE, CINP, G6PC3, H2AC15, CCDC124, DPH3, CHID1, HSPA1B, GSTO1, SYNGR3, BCAP31, ATRAID, ZBTB7B, RPS26, RTN4RL2, TIMM8B, BNIP3, BHLHE40, THOC1, PIGU, IARS2, FAM120C, FLNA, MRPL14, SPRYD3, TSPAN14, LYRM4, MPZL2, GSTP1, COX14, MRPS26, COX7C, ROMO1, RAD9A, PDHB, MRPL24, RAB11A, TSR3, PDK3, YIPF2, SLC27A2, SLC27A1, MYB, SPC24, RSAD1, FKBP8, MGAT4A, BCL2L1, ID3, CHML, NUDCD1, RPL22, HSD3B7, COQ8A, ANKRD10, MANEAL, FOLR1, LRIG3, HCFC1R1, LRBA, RAB40B, CHCHD10, BRWD1, EIF1AD, PRSS23, LSM4, HIP1, CITED4, ISG15, CTDSPL, MCTP2, PPP1R35, ARGLU1, B9D1, ARHGEF40, H2BC26, FBXW9, SOCS5, NUCB2, CAV1, TCEA3, GAMT, HAGHL, CDC42EP2, TSEN34, CCDC43, MEAF6, HRAS, CNPY3, YRDC, IGFBP7, KRT8, TOMM22, COX6C, CRB3, DPM3, MRPL41, NDUFB4, GCHFR, TMEM106C, ATP6AP2, LRP10, RPL14, INF2, EPHB4, H3C8, SEC14L1, SLC16A3, PDLIM1, KRT18, PTGFRN, NPDC1, VPS13D, SLC29A1, NEURL1, ADISSP, H2BC17, ZC3H11D, IFTAP, ATP5MC1, S100A16, MPZL1, PDIA6, F2RL1, MTLN, GLYCTK, NOMO3, H4C16, SSR4, NPEPPS, SURF2, CIRSR, CPNE7, HK1, ECHDC3, HERC1, PEX13, HNRNPU, PACC1, GATD3, OTX1, PDZD7, BCR, PIERCE1, PREB, PARP1, TANC2, UBTD1, MRPL34, CETN2, SPAG16, TXNRD2, MSRB3, UNC45A, SRM, SLPI, LAMA5, BEGAIN, DUSP9, TLCD5, EIF4E2, NPR1, OGFOD3, SEMA3C, PPP1R26, MRPL23, AK4, VEGFB, TMEM123, H2BC11, TMEM208, MICU2, RPS27A, TLE2, ZDHHC12, H3C3, POP5, RNASEH2A, DGCR6L, RABAC1, GDA, FUOM, VAT1, NDUFB7, YPEL2, SNX17, PUF60, DOCK6, RPS6KA4, FDFT1, GSTM3, WWC1, DALRD3, TEDC2, PAFAH1B3, NR1D1, LLGL2, CTPS2, ST3GAL5, SYNRG, SYNGR1, METAP1, KHDC4, HMGN4, TKT, PUS7, CHPT1, ELOB, ABHD17C, BRK1, CDH2, PTGS1, PXYLP1, RGS19, PXMP4, RPL34, TMUB1, ZNF251, PSMC6, CPVL, PCK1, ZFC3H1, CAT, WDR4, ANAPC4, CYC1, PODXL2, CRYAB, NME3, ZNF593, C1orf122, MTA3, FANCB, PAK1, HOXA5, AQP3, NAE1, MBNL3, LPCAT4, NUDT16, LY6K, RPL39, PPA1, OSTC, KLF13, TMEM175, CRYZL1, ATP5MC3, MEST, CCDC167, MRPL19, YDJC, EIF5A, COX7B, CACFD1, ADAM10, CRTAP, PNKD, SH3BGRL3, EBNA1BP2, MPG, S100A3, TPST2, TAF9B, C12orf75, NDUFA3, ERG28, RHOV, TMEM147, KCTD17, DMAC1, CBARP, SMIM11, PSME4, SPATA24, PARK7, TAF1D, MGAT5, TSPAN33, WWC3, PIP4P1, NOP16, ARRB1, WRNIP1, ADGRB2, SUMF1, NDUFA10, PDP1, BRI3BP, PRDX6, BLVRA, TMEM109, PPP2R2B, ARLN, MRPL42, DPY19L1, TMEM183A, TP53I13, POLE2, HES7, POP7, NBPF9, ANKRD9, DDX54, CDK19, ANAPC5, HNMT, TCTN3, PLEKHA8, LAPTM4B, CARMIL2, JPH2, B3GALT2, SLC22A15, UNC119, GET3, NICOL1, COA3, PSG5, TIMM17B, H1-3, IGFBP3, UBE2Q2, PLA2G12A, BORCS6, PTK7, CBX6, ARHGAP35, COPS9, MGST3, RGS14, JRK, SIVA1, ADAM9, CNKSR1, NCKIPSD, POLR2L, NOG, WDR54, FZD2, EBP, UQCR10, SH2D3A, H2AC18, NENF, HEATR1, PDCL, DDT, CERCAM, NDUFA8, CHST7, TIMM17A, CLK3, COXFA4L2, H3C1, CLPB, RAB3A, STUB1, FSTL3, GPRIN1, TMTC4, RPL7A, PGAM1, SCRN1, ITFG1, RPL23, RHBDL1, SGK1, PRXL2A, TMEM54, MAPK11, UQCC4, PAAF1, PLS3, COG6, PAXX, TMEM9B, NT5C3B, TBCB, ACO1, SLC44A2, GALK1, AKAP1, TTLL12, LAMTOR2, ORMDL3, VEPH1, ATP5MK, PCCB, STX6, CIDEB, TSPAN17, SH3RF3, CHMP2A, H1-4, POMGNT2, PIM1, APMAP, NTAQ1, PEX39, STXBP6, FPGS, SIPA1, MTX1, OTULINL, RPL27A, PTPRG, KIF1C, UBA5, C2CD4C, ATP5MG, NAPG, PRADC1, CPT1C, TMEM160, OSBPL7, COXFA4, TMED10, UTP18, INHBB, SLC25A4, CCDC85B, SURF1, EFEMP1, COMMD4, TRIP10, CBX8, SNX33, GPX1, CAVIN1, GTF3A, ABCA7, FBN1, RIPK4, NUDT1, BLTP2, OXLD1, GALNS, TRADD, CA9, BCL7C, SDC1, PPIB, VCF1, SYDE1, CSTB, RANBP17, PGAP1, SEC61G, TRPM4, SLC17A5, FAM234B, MMS19, SLC35F2, RPS3, MYO1G, S100A6, CNFN, ERGIC3, AGMAT, NTHL1, PRMT2, ADCK5, SEMA4B, ABRACL, PLEKHJ1, ST6GALNAC4, LMBR1L, AHI1, RIMKLB, COL5A1, SLC25A5, EID2B, RIN1, PDP2, NOL4L, CSNK1E, APOO, ITM2C, H2AC21, CDKN1C, PPP1R9B, H1-2, AFG2A, OTUD6B, ITGB5, SIK1, LTBP3, COL4A6, VBP1, COX5B, TTC17, BATF3, TIMCC, NTPCR, ALPI, ARHGAP45, METRN, ING2, PRDX3, ABCC5, PPP1R14B, ALPG, H2BC13, SDHC, DMAP1, C11orf86, DECR1, PON2, RBM45, MED31, MRPL9, GALNT2, PRSS21, TXN, EXOSC5, COL4A2, NEK6, CIBAR1, CCT7, SPATA21, FOXK1, SEMA3B, TMEM177, MRPL17, LDHB, ZNF567, H2BC15, SHQ1, PEBP1, DGKE, TMEM191C, GFOD2, ACSL3, CXorf38, AUH, GLMP, GGCX, TOGARAM2, MPHOSPH6, IGFBP6, SNF8, NDUFS8, HMGCS1, ARK2C, PRRC1, EEF2KMT, NIBAN2, HSP90AA1, THEM6, RNPEPL1, TMED1, PLAC8, LMAN2, EXT2, FILIP1L, PKM, C1orf52, GNG12, HS6ST2, HBA2, IPO9, COMMD8, PTDSS2, PRMT2IP, CARHSP1, ACAP1, PKN1, BOP1, SYNGR2, PTPN12, MYDGF, HSD17B10, STAMBPL1, SH3D19, H2AC13, RPL24, REEP1, RPL35A, FKBP7, RPUSD4, PPIC, MPI, CHST15, PKP3, PANK4, ERMP1, PYGL, RPL8, RPH3AL, POLR2H, MT2A, TSEN54, FBN2, ZDHHC2, HACL2, GOLM2, MYO5C, MIPEP, SELENOW, GCN1, TUBB, DTNB, NOM1, SCYL1, HPSE, BRI3, TPM1, H2AC6, HEMK1, MESP1, RPL35, KCTD6, C4BPB, ACAA1, TYW3, RYK, CHCHD6, LRP3, GAGE12H, TGFBR3, TOP2B, FGF22, PDXK, EEF2, METTL17, DNMT3L, TMEM164, SAMD1, MPND, UQCRQ, SDC2, KARS1, OLR1, H4C9, RPL22L1, NOL6, EVA1C, CXXC1, TPI1, BST2, NDUFS5, CLTB, IGSF8, SRP14, B3GNT2, ZNHIT2, MRPL27, MGAT5B, MCRIP2, SDHAF1, PFDN5, HES4, SALL4, POPDC3, PHKB, LYPLA2, GMCL1, KTN1, PUSL1, P4HA2, PLXNA1, AURKAIP1, CRHR1, ANTXR1, C1GALT1C1, TMEM234, UBB, DLL3, CAMKMT, TPRG1L, PLS1, ATOX1, MIEF2, CEACAM7, MGMT, CGA, TMEM158, TRAPPC2L, SLC25A39, AP1S1, GALNT3, COMMD6, FLNB, PRDX4, SLC27A5, CHCHD3, TUBA1B, WFDC1, UBA52, GRTP1, CDK9, ELOVL5, KRT7, ERLEC1, USP2, CNOT7, RASSF7, ANTKMT, TTC13, EDF1, HSPD1, SLC51B, FAH, PRR15, TMED4, NUTF2, UBE2D4, DPAGT1, ERO1A, H3-3B, TUSC3, TSLIG3C, ECI2, SMS, FAM20C, EID1, NECTIN4, SLC2A3, EMC4, PRRX2, PTRH1, FLOT2, APBB2, NDUFS6, CAMK2N1, ATP6V0E2, HMGB1, HSPA8, ULK3, TPM2, DDOST, SDF2L1, TUFM, ATP5MJ, SUPT16H, ANKS6, CYB561D1, C6orf136, CSTPP1, SNN, VDAC1, VPS25, PAQR5, CASZ1, TMEM52, SCAND1, IFT20, AKR1B1, TRIP6, ZDHHC16, SIL1, HYI, PRDX1, NELFB, SORT1, ASPH, GKN1, RABEPK, RPSA, USP35, RERE, MT1E, BRWD3, RPL9, FAM162A, MRPL52, F2R, JMJD8, IGHMBP2, GPS1, DVL1, SUCLA2, UCK1, GPC1, NIPAL3, PCBD1, EGFL7, BOLA3, NSMCE1, PIGL, CHPF, TEX19, GRID1, RRP7A, CCDC12, L3MBTL1, BLMH, UBL5, NXT1, DENND4C, DOK4, PRELID1, EBLN2, SDHA, RAET1E, FIBP, GRB7, RRP9, CLDN4, DNAJA2, RPS25, POLD2, TMEM139, CMTM4, FABP3, SFXN1, TMTC1, TMPRSS3, COX7A2, CFD, MLEC, PPT1, UCK2, BAD, CTTN, UQCRC1, PHB2, SREK1, MRPS22, SLC52A2, TAF10, RPN1, NAA38, FHOD1, SPG21, LAMTOR4, PPP1CA, CTU1, NDUFB6, TMEM45A, BAK1, OBSCN, SLC25A29, BAG4, IL11, SLC39A6, POLR1C, MIMS2, JTB, C1orf216, CCDC107, RPL38, TMED3, GGH, ALDOA, MTF2, WTIP, NDUFB10, TRAP1, MFAP5, SLC39A10, NDUFAF3, LHPP, TMEM50B, BLCAP, PHB1, LAMB3, DHCR24, UBFD1, FBXO6, ETHE1, IQGAP1, GPHRA, PIGK, H2BC14, RPSA2, FSTL1, SOX9, PEX10, WNT10B, C15orf61, RPL36AL, PSMB6, HSBP1L1, EIF2B3, GAB2, CLPP, MEAK7, SLC35B2, CELF1, NLE1, WDR36, DGKD, CMPK1, POU2F1, LSM2, GM2A, MB21D2, NDUFA12, LMTK1, CRY2, PTMA, ANOS1, H3C2, THOC3, PROCR, ZYG11B, KLHL5, PAGE1, NIN, PCMTD1, HPRT1, NHSL1, RFLNB, TM4SF1, BICDL1, PLEKHA1, H2BC5, ENTPD6, TSLIG3A, HMGCR, TPR, URB2, KCTD13, SNX12, BMF, MRPS34, ANO10, LRFN4, ZBTB26, NT5E, QTRT1, PRKAR1B, SRI, SAC3D1, MSMO1, CHCHD1, SPR, NXN, CHD6, NDUFB9, CCN1, CCDC68, ETV3, GLRX, UQCRB, XYLT2, H1-0, CISD3, DRAP1, BNIP1, MRPL54, HSPB1, PRDX2, FAM171A2, PRPS1, NUDC, S100A4, CYBA, DAPK1, EXOC6, GTF3C1, NUDT16L1, FIS1, NDUFS7, KIF26A, ZNF540, STOML2, TRMT112, TUBG1, YBEY, POLE4, NUP205, TMSB4X, DERL3, NPRL3, CA12, SPCS1, GPX4, MICOS13, GAGE1, TMEM101, RGPD5, SUMO3, ALDOC, FBXO3, DUSP11, COA4, LGALS1, MYBBP1A, SIGIRR, THOC2, RRM2, ZNF408, SF3B5, PPP4R1, RPP40, CRYBG2, ARFRP1, PGM1, PHF21B, SQLE, HEATR3, TMEM126B, ABHD10, SCCPDH, TMEM237, PEPD, P3H2, SLC25A11, PTGES, SLC27A3, KCNK15, NAPB, ANKRD37, GNG11, DGAT2

Column: 41598_2017_313_MOESM2_ESM.xlsx-Sheet1-Unnamed_1
Caption: (10 µg/mL)-treated SMCC-7721 cells were subjected to RNA sequencing. We identified 1,435 up-regulated (Table **S1**)  Supplementary Table S1
Genes (1229): PLA2G4C, GPATCH8, ZNF484, CMTR2, ID2, TMEM116, TRIM5, GLRX2, PIGA, LRRK1, DUSP14, AKT1S1, SCRN1, KLHL15, FOXL1, KDM6A, APH1B, PTGS1, BCL2L13, ABHD16B, TAF1D, SIVA1, MGME1, NCOA5, SPOCK2, HJURP, HACL2, ULBP1, SFPQ, NPIPB4, CHPT1, EEPD1, OXSM, KIAA0040, ATP8B3, MRPL19, SOS2, FAAP24, DNAAF2, GMEB2, TPM2, MAU2, NUDCD1, GRIN2D, NPAT, YTHDF1, UPRT, AAR2, KIAA0586, ZBTB37, SLC39A6, CARS1, APEH, CELF1, CHAC1, CSTPP1, PLK2, SHOC2, SPDL1, LEKR1, PPP1R15A, VAV1, MEGF11, ARVCF, YPEL1, MCCC1, POLM, PTPRH, CPEB4, GEN1, ZC2HC1A, SLC35F2, TMEM106A, BAG4, NRARP, UACA, BAIAP3, BNIP2, HSPA13, METTL18, C15orf61, ATP5MC2, DNAJA2, TSPYL2, SLC25A28, SLC12A2, R3HCC1L, RMND5A, CABIN1, UPP1, PYROXD1, MARK1, ZNF697, WHAMM, LRIF1, AGGF1, CSRNP2, CLPP, LTO1, CHST12, RBM45, EGLN3, RIMOC1, CHRM4, INO80, ZC3H4, LYRM2, HELZ2, HOXB9, TACC3, ABRAXAS2, CNOT3, ZCCHC8, SLC1A4, ATF5, MTHFR, EEIG1, CHML, ZNF770, STX11, TOB2, C14orf119, UNC13A, APBB2, NFX1, NUDT16L1, EPPK1, PHTF1, NUDT6, MORF4L1, PLEKHO1, PHLDB1, MEPCE, ZNF180, APOBEC3B, PUF60, BUD23, ANKRA2, ZNF674, CYP2R1, CHTF8, CCDC167, SPRED1, NDUFS5, APOL2, TOP3A, NR4A3, ARRDC2, OFD1, PKN2, LNP1, PPP1R10, HSPD1, LNX2, DBR1, ASF1B, SPATA21, SRGAP3, NABP1, CASP8AP2, RPP25, SLC35B3, IFI16, TES, RPRD2, FAM220A, CLIP1, PEX11A, ZBTB1, NDUFA3, SLC30A7, GADD45A, SH2D6, THBS1, TBC1D31, REXO1, ID3, ASXL2, CKAP2L, AP5B1, TMEM60, TIGAR, HERPUD2, RPH3AL, RAB30, ARMC7, CEBPB, TMPRSS3, PRKAB1, ESCO2, TRADD, TAF4B, TRIM35, ARID2, TMEM79, ZNF669, XPC, SLC25A44, ZNF473, RBM47, CYB5A, HROB, PLPP3, ZDHHC9, STPG1, MBNL2, CAMTA2, TOGARAM1, RPRD1B, HSPBAP1, CDC25A, CHD8, PDP1, MSX1, HNRNPU, ZNF518A, EIF5, KATNA1, FBXO43, ZNF557, HIVEP2, LGALS1, MPI, GPATCH2L, PPP1R21, F3, BNIP3L, LBX2, INO80D, POLR3C, MEX3C, KIF20A, TMEM140, POP5, RPS26, PEX10, PPP4R3A, SRSF6, H3C3, ATF7IP, CLDN1, ABCC5, SETMAR, ATF3, USP21, PARP1, TSTD2, GZF1, MASTL, TAF1, FBXO38, IL11, PNPT1, DLL4, ZNF724, CHCHD1, ZNF621, LDHA, YAE1, ASAP1, NUTM2D, NFE2L1, TARS1, ZSCAN5A, BPTF, PFDN6, TRAK2, HOXD8, FRS2, CASP8, CGAS, RNF144B, PLXNA1, RIPK1, TMEM209, KLHL26, KRT7, ECHS1, NPIPB5, PELI1, INHBE, DUSP6, SCYL1, TRIM45, MTMR11, LIN54, ZBTB20, LONRF3, WDR81, CLCN3, INTS14, ZNF165, ERGIC3, MOCOS, C6orf120, APPBP2, CP, SLC66A1, ZNF414, PLA2G6, KARS1, PARP16, ZBED5, ZNF3, FAH, RPL35, DBF4B, WRAP73, SLC27A5, C10orf88, RGS2, CENPL, TRIM24, CDR2L, FOSB, MAP3K14, PIP4P1, POLI, CCNF, IPO9, ZFP69B, ERICH1, MYLIP, KIF18B, UBXN6, PGM1, OSBPL6, SMARCA2, KPNA7, LMO4, YWHAH, VDR, STARD5, SPRY4, PREB, PCNT, ALDOA, SFXN1, SPINK1, NOCT, SCYL3, ZNF320, MLH1, SOCS5, CAV1, CENPE, EXO5, PRCC, RPS3, TUBD1, ZNF614, PYM1, DCLRE1B, SLC30A6, WARS1, TTC32, KRT34, L3MBTL2, NTPCR, MMRN2, FSD1L, SLC6A12, SHROOM1, PLAGL2, SEMA3C, ZNF717, MPZL1, MRM2, PSPH, GPT2, SLC26A1, DHRS2, GNB3, CAMSAP2, P3H2, C17orf100, ZNF383, SLC16A1, SYNM, NEK6, BTN2A1, ZNF107, AGAP4, PTGER4, DPY19L1, HLCS, MUS81, HSPB8, NFKB1, MID1IP1, RAB23, CDC42EP3, PAICS, ATP5MG, ZSCAN32, DEPDC1, IGF2BP1, NRG2, RRP9, PIP5K1C, RASA3, GORAB, ZNF239, CNTROB, KBTBD7, LTBP2, IER2, RABL2A, MYOM2, SPAG7, GAS2L3, OBI1, EIF5A2, FOXL2, PRDX2, CYP1A1, PLK4, TBC1D20, ZCCHC14, FAM13A, CELSR3, INTS13, HK1, SRGAP2C, HPRT1, EEF2KMT, ZBTB38, ZNF296, CDC25C, SLC25A45, EBP, RPL38, TNFRSF10D, SKA1, ULK2, LSM4, NUPR1, DRGX, SLC38A1, H3-3B, TRAPPC12, CNTRL, NCOA7, BAZ2B, TASOR, AP5Z1, AURKAIP1, ERCC6L2, TBCA, NAIF1, TBL1X, PHF7, RIT1, IMPDH1, THAP9, APPL2, INTS2, CEBPG, TMEM267, STRA6, SLC35G2, DEPDC1B, HLX, DDX59, E2F6, ZNF140, ZNF543, GBX2, BIK, ERO1A, MTF2, FANCB, SLC7A11, DHRS4, RMI1, ADPRS, METTL4, TRIM36, RC3H1, TNFAIP3, CBLL1, CIBAR1, HSBP1L1, SVIL, PRDM11, FZD7, PKD1L2, TBX3, FBXO32, CDIP1, TRAPPC6B, RND1, QNG1, TRIP6, IGSF8, KIFBP, TMEM183A, CSPP1, E2F3, DENND6A, APOE, CDC14A, UBE2J2, ADPRM, GPR61, NEK1, ZBTB10, TNFRSF9, H4C12, SGO1, TENT5A, PDK2, ZNF200, ARL6IP6, ZP3, EXOSC6, ATG9B, GINS1, UBQLN2, TRIM38, USP25, IFIT5, MBD6, BICRA, STK17B, NCLN, CISD1, DSTN, GATA6, SLC41A1, ZNF562, AMPD3, GPER1, MEX3B, TMEM126B, DNAJB2, PRSS21, MTMR10, CLDN15, ASRGL1, KCTD18, FKRP, CDC42EP1, C5orf34, PMS2, GINS3, TMEM9B, ATF1, FOSL1, LCN2, RNF208, POMT2, MAPK6, SMCR8, BCL10, PCGF6, RUMY4, FAM222A, WDHD1, CAPS2, ANKRD40, RNF217, CLBA1, ZBTB6, PDLIM1, MCM9, CAMK2D, SMN2, MDC1, ZMYND8, KITLG, ZCWPW1, SPINK13, CC2D1B, GMEB1, PTPN4, RPP38, ARMC5, LMAN2, NPR1, RIBC2, ALS2, GALNS, E2F2, ZC3H12C, RPL35A, C21orf91, BOK, CENPU, COBL, ABCC10, KLF4, USP40, ASPM, ING3, ZC3H8, CNKSR1, GTPBP2, PRPS1, RSAD1, DLG2, GEM, CBR3, PPP1R12A, DTX3L, WBP1L, TSEN34, AGO2, COL4A2, ZNF100, ZNF611, SENP6, TBC1D9, GTF2A1, STK40, TGS1, PRR14, RASSF1, KLHL21, STK38L, SLC9A1, OSR2, CRYZ, CIRSR, NSRP1, SKIL, PDXK, ZFPL1, CYP20A1, SGMS1, LIG4, BCAS2, DRAP1, BCL3, SRSF3, CD58, WDR47, THRAP3, SUPT6H, ASNS, EAF2, ATXN1, CHKA, FOXD1, LPAR5, FLRT1, ABL2, KLF7, DBF4, HOXC13, KDM4A, KLHL25, VAMP1, GCN1, SFR1, REEP4, EXOSC8, HOXA5, SACK1G, RRAS2, CITED2, ZNF217, ZNF641, ZNF202, RGS10, GUF1, ELF4, BRPF3, TMEM237, KIF14, BRCA2, RPL22, ABHD6, SESN2, PRELID3A, PPP1R13B, CPEB2, SPHK2, GGH, SLC10A3, RIBC1, PSPC1, MXRA7, ZNF766, MAFB, ARG2, CSF2RA, TMEM117, ZFP36L2, TRIB3, ZNF92, DENND4C, ZNF845, LYSMD3, POLH, METTL25B, RIC8B, SLFN5, ZXDB, NDC80, SERTAD1, ZNF79, CD83, FAM219A, JMY, ATP6V1E2, SUGP1, PITHD1, ACO1, ZNF689, TGIF1, ZNF440, RELB, ERFE, NPIPA1, ZMYND11, FAM111A, ZNF460, SNAI1, LIF, ISG20, C2orf92, MDM2, ZNF688, ZNF213, PCNX4, PI4KB, FRMD4B, HERC1, EPC1, SP2, NDUFAF1, GTSE1, DIPK2A, QRICH2, FAF2, ZBTB4, NXF1, ANKRD11, ZBED8L, AURKA, MT1X, TIMCC, ARF6, IRF1, PPP4R1, DPH2, PRSS23, RAB11A, TAF2, CCDC40, UBL5, TADA2A, NCOA6, C4orf36, DENND4A, MIEF1, PFKFB3, ZSWIM4, ETS1, TJAP1, HMMR, CCDC117, TUBB6, ZNF703, MSH3, ZNF189, HELB, ING2, BIRC3, ASAP2, FMNL1, PPP1R14B, NCAPD2, COL5A1, MAP3K7CL, HAPSTR1, TRAIP, DEDD, LPAR2, RNF122, CTH, ADGRB2, NPRL3, XBP1, GPANK1, SLC25A5, THAP10, CCDC163, AHR, KCTD5, DDB2, ARID5A, NEDD9, BTBD19, KIF13B, NPL, COMMD8, NEK8, PAGE1, ALPI, THAP6, SMS, ZC3HC1, PDZD7, INTS15, FNIP2, GET3, KLF2, ZNF597, TEAD2, SMURF2, IRF2BP2, PRR12, ZNF765, SOCS4, MIS12, PKNOX1, PEPD, MEIS1, CDKN2B, SUPT16H, TUBE1, ZNF41, P2RX6, SRSF7, VPS35L, VPS4B, PYGL, PNRC1, BORA, ZNF302, NUDC, LIPT2, IRX5, IRF2BP1, ZIC5, GSE1, RECQL5, CDCA2, CALHM2, HPS4, LMBR1L, ZNF76, ANKRD18B, DHRS7B, MAP2K2, CTPS2, STX6, MED18, INTS3, SNX17, CSF1, IRS2, RP2, SIPA1, ZBTB9, TRIM21, GCH1, DIO3, ATXN2L, ZNF7, ZNF525, BAIAP2, E2F8, IGF2BP3, COMMD4, KLF5, TTF1, NDUFA12, FOXK1, GPRIN1, CPEB3, RPL9, ZNF555, RNF185, PPM1D, SLC6A9, TYW3, VCPIP1, NAGK, SPC24, TMEM243, ATP5F1C, GRAMD1B, CCDC15, RPL36AL, PDGFRB, ABCB9, CHPF, SSR4, TNS2, RNF135, FAM167A, ZBTB7A, RPS27A, CACNA1C, CNPY3, FZD2, DEGS1, ANP32A, NRF1, SOWAHC, DDIAS, CD63, KIF4A, RPS25, ARL14EP, DNMT3B, PIF1, RRAGC, GOT1, MARVELD1, CDC42EP2, ARID5B, CCDC174, OSTM1, STK35, MLLT1, ELF1, ERRFI1, TMEM253, MTMR14, CREB5, BAHD1, YPEL4, USP38, SETD2, UBTD1, TCTN3, BMAL2, POLR1C, IFT20, RORA, REL, ZNF672, CRK, HEXIM1, ZBTB21, PSMD2, HAUS8, CLCN4, DSN1, GCNT3, GTF2IRD2B, ZNF654, DRAM1, TP53, CCDC71L, ZSCAN21, POC5, WBP4, RESF1, TRA2A, NOL7, ASPRV1, RNF32, NRSN2, ZSWIM3, TLE4, BRCA1, AFAP1L1, ZNF160, TRIM41, FAM53C, FZD6, MAP3K2, DRC3, PDE3A, YJU2B, CDK12, CENPQ, CAMK2N1, DCLRE1A, CYB561D1, ITM2C, ZKSCAN5, SCAF1, RNF111, PAX8, HCN2, MAFF, VIPAS39, ACTMAP, FUT1, SAV1, RCAN1, PLRG1, DPP8, NOXA1, CD22, HELQ, PCK2, ZNF311, CYP1B1, TNFRSF10B, FLNA, TENT5C, CEP120, CAMKK1, ANOS1, SPC25, UTP18, RUMY1, IFT172, DMC1, GABPB2, MKI67, HRH1, CDKN2AIP, TTPAL, TLX3, TKT, RNF34, TRAF3, DZIP3, MKRN3, NFKBIA, PSAT1, CAVIN1, RBM10, GNG12, TEPSIN, CREB1, ARID1A, FNDC3A, INTS6, AP5M1, SMIM19, RLF, RUMY3, LLGL2, CCDC43, VBP1, VWA7, C21orf58, SLC1A5, FADD, PGAP1, PAPOLG, PDCD7, PIK3R3, ZNF416, FZD8, FAM43A, KIF27, WDR54, GOSR1, CEP295, TRIML2, PGF, IL6R, ZNF75A, PTPN21, MITD1, KCNJ12, TEX30, DCTN5, MIEF2, IPMK, C6orf62, TPP1, MOB3A, HSPB1, FKBP15, ARC, ZBTB14, KIF11, MTRFR, IGHMBP2, RPL34, MEIS2, SSTR5, LRP10, POLR2H, NAV2, HGSNAT, TRMO, PTGS2, BRD2, ZNF44, ZNF367, POLR2A, MANEAL, MAFA, XRRA1, RUMY2, GCNT2, FLOT2, ANTXR1, BRD1, ZNF30, TMPRSS4, GPNMB, KDM6B, NCR3LG1, LPXN, SELENOW, GTF2IRD2, BRME1, PLAU, FBXO28, PHF11, PTPDC1, SLC35A5, UBLCP1, POM121, HMGCS1, BLMH, PPIB, FUOM, BEST1, IMMP1L, PKM, RAET1L, KRCC1, FOXF2, NPIPB3, RASD1, TNFRSF10A, SIK3, BTG2, EGR2, ZNF274, WDR53, TRIM27, CASP3, AGAP6, DEPP1, ZNF18, ZNF181, EVA1C, PXK, ASF1A, PPWD1, SCNN1A, CDCA8, SDR16C5, MRPL54, TPX2, ECI2, SIX5, INIP, SLC25A25, CHCHD3, VEZF1, SMG9, TMED9, AKAP1, NFATC2, TICRR, CNNM4, TEX14, GPR180, CCDC121, TMEM160, ADNP, CAD, TP53INP2, TYW5, NRIP1, TCTA, TSPAN33, CFAP44, JTB, AARS1, CASP7, CBS, DTL, KBTBD2, RABAC1, ADAM11, LRRC1, ZNF687, DUSP1, ZNF436, RRM2, PMAIP1, CHMP4C, BAK1, NUCB2, SOS1, EGR1, DUSP16, NHLRC3, XRCC2, NEDD4L, LMTK1, EPC2, VEGFB, KIF24, FBXO33, H2BC13, HIVEP1, NUDT13, PHACTR4, PDCD4, PTPN12, KCNK5, TUBG1, EMC9, ADGRD1, RRAGB, NT5DC3, SEPHS2, KMT5A, RAB32, KRIT1, TCF7L2, YY1AP1, ZNF300, PRADC1, PRNP, ANKMY1, PHGDH, PGBD1, ENTPD5, GRB7, KIN, ZNF623, ZNF354A, MICALL2, SFT2D3, PXDC1, STC2, BRD8, ZNF721, N4BP2, ZNF678
